Paper: PMC11441881
Source: Rummagene, which extracts columns of genes from supplementary tables. Genes are given as human symbols even where the study used another organism, and not in the table's order.

Column: medi-103-e39062.nxml-Table_1-Key_TF
Genes (12): HDAC1 STAT3 VDR TP53 SP1 AR JUN PML ETS1 NFKB1 EGR1 RELA

Column: medi-103-e39062.nxml-Table_2-Target_protein
Genes (8): MAPK14 PIK3R1 MAPK1 MTOR AKT1 EGFR MAPK8 RHOA
